Paper: PMC12283650
Source: Rummagene, which extracts columns of genes from supplementary tables. Genes are given as human symbols even where the study used another organism, and not in the table's order.

Column: Table1.xlsx-Table_S8-Unnamed_6
Genes (83): ACVR2A AKT2 APTX BRCA1 CCND2 CCNO CDK4 CDKN2A DCLRE1C DDB2 DMC1 DNER ELOA ELOC EME1 ERBB2 ERCC2 FANCA FANCG FANCI FANCM FAT1 FNTA FNTB FZD7 FZD8 GRB2 GTF2H5 HUS1 LATS2 LIG1 LLGL1 MAML2 MAX MET MLH1 MLH3 MLXIPL MOB1B MRE11 MSH6 MTOR MXD3 NF2 NOTCH2 PDGFRB PEBP1 PIK3CA PIK3R1 POLB POLE2 POLR2B POLR2D POLR2G POLR2L PPP2R1A PPP4R3A PPP4R3B PRKDC PTPN11 RAD1 RAD51 RAD52 RAD54B RAD54L RASA1 RBPJ RBX1 RECQL5 RFC1 RFC4 RFC5 RPTOR SAV1 SHC3 SLX4 SMUG1 SNW1 SPEN TAOK2 UBE2T WNT7B XRCC2
